Paper: PMC9301074
Source: Rummagene, which extracts columns of genes from supplementary tables. Genes are given as human symbols even where the study used another organism, and not in the table's order.

Column: Table2.XLSX-Table_S2-Supplementary_Table_2_List_of_the_gene_sets; Table1.XLSX-Table_S1-Supplementary_Table_1_List_of_the_gene_sets
Caption: Click here for additional data file
Genes (19): HLA-DRB1, HLA-DOB, HLA-DPB1, HLA-G, HLA-DMA, HLA-DQA2, HLA-E, HLA-C, HLA-A, HLA-DRA, HLA-DPA1, HLA-DQB2, HLA-F, HLA-DQB1, HLA-DOA, HLA-DMB, HLA-DRB5, HLA-DQA1, HLA-B

Column: Table2.XLSX-Table_S2-Unnamed_1; Table1.XLSX-Table_S1-Unnamed_1
Caption: Click here for additional data file
Genes (6): IRF1, GBP5, JAK2, IFNA1, IRF2, GBP4

Column: Table2.XLSX-Table_S2-Unnamed_2; Table1.XLSX-Table_S1-Unnamed_2
Caption: Click here for additional data file
Genes (118): MZB1, FCRL3, P2RY8, PAX5, FYB1, LAX1, IRF4, IFFO1, HCST, GPSM3, CD86, SELL, ARHGAP15, SIRPG, CD8A, LPXN, GIMAP4, ITM2C, GIMAP7, PVRIG, CD52, IL16, GPR18, SH2D1A, CD40, PRKCQ, DOCK2, CST7, CD3D, F5, MFNG, LILRB1, MS4A1, CCL5, TARP, CORO1A, LCK, CD28, IL2RG, TBX21, HCLS1, ITGA4, ARHGAP9, CSF2RB, CD27, CD2, ICOS, GPR171, SELPLG, VAMP5, NLRC3, CD53, PLAC8, SLAMF6, CYBB, KLHL6, TCL1A, CD38, IKZF1, GZMK, CLEC2D, ITK, CFH, PARVG, XCL2, CD48, TRAT1, KLRK1, LY9, CD3G, ARHGAP25, NCKAP1L, SIT1, IL7R, TRAF3IP3, LCP2, DOK2, CFHR1, CD247, ACAP1, FCRL5, ARHGAP30, STAT4, PIK3CD, XCL1, PTPRC, TNFRSF4, SASH3, SPNS1, STK10, IL10RA, GIMAP5, CD79A, CD3E, CD6, GLYR1, SLAMF1, THEMIS2, DOCK11, TIGIT, PLEK, PRKCB, KLRD1, INPP5D, GIMAP6, TBC1D10C, RIPOR2, IL2RB, MS4A6A, NCF4, PTPRCAP, CCR2, CCR7, PAG1, EVI2B, MAL, MPEG1, LAT

Column: Table2.XLSX-Table_S2-Unnamed_5; Table2.XLSX-Table_S4-Unnamed_15
Caption: Click here for additional data file
Genes (29): HSP90AB1, DHX33, SUGT1, GBP5, PSTPIP1, PYDC2, ATAT1, CPTP, GSDMD, TXN, NLRC3, CASP1, NLRP3, PANX1, SIRT2, PYCARD, TXNIP, TLR4, RELA, APP, USP50, TLR6, NFKB1, NFKB2, CD36, EIF2AK2, P2RX7, MEFV, CARD8

Column: Table2.XLSX-Table_S2-Unnamed_7
Caption: Click here for additional data file
Genes (47): TIGIT, TNFRSF25, ICOSLG, CTLA4, CD28, CD40, TMIGD2, CD80, VSIR, TNFSF14, NRP1, CD200R1, HHLA2, CD27, TNFRSF14, TNFSF15, CD40LG, CD48, TNFRSF9, CD276, LGALS9, LAG3, BTNL2, KIR3DL1, PDCD1, PDCD1LG2, TNFRSF8, ICOS, ADORA2A, CD200, CD244, HAVCR2, CD44, TNFRSF4, CD274, CD70, TNFSF4, CD86, IDO2, IDO1, BTLA, VTCN1, TNFRSF18, CD160, LAIR1, TNFSF18, TNFSF9

Column: Table2.XLSX-Table_S5-Unnamed_1
Caption: Click here for additional data file
Genes (22): USP50, NLRP3, GSDMD, ATAT1, PANX1, NLRC3, APP, PSTPIP1, CD36, RELA, TLR6, TLR4, PYCARD, GBP5, P2RX7, CASP1, CARD8, CPTP, NFKB1, MEFV, TXNIP, EIF2AK2

Column: Table1.XLSX-Table_S1-Unnamed_5
Caption: Click here for additional data file
Genes (232): COX5A, FBXL4, GAA, COXFA4, COX20, COX14, SLC16A8, SLC5A12, COX6B1, ADAMTS13, RNASEH1, EARS2, DNM1L, NDUFA9, SLC16A7, FKTN, MTO1, TET2, GFM1, MT-ND2, NDUFS7, PET100, AARS2, LONP1, POMK, TIMM22, NAXE, MT-ND4, MT-ATP6, NDUFB9, WARS2, NDUFAF6, TP53, NDUFA2, SLC25A26, LYST, MIPEP, SOD1, TACO1, CALR, PNPT1, MRPL3, MPL, COQ2, STAT4, DARS2, NDUFA11, SCO1, UQCRQ, GOT2, ISCA1, B4GAT1, POLG2, AIFM1, JAK2, PC, HMGCL, PDP1, POMT2, OCRL, RRM2B, GYS2, CARS2, MRPS22, ACAT2, FKRP, BCS1L, MTRFR, TRMT5, SLC25A3, MT-ND1, FOXRED1, LDHA, RPS14, NDUFAF3, COX15, TRMT10C, UQCRB, ACADM, UQCRC2, HBB, SLC25A10, LDHD, YARS2, IRAK1, LIAS, FDX2, CFI, MPC1, MRPS28, LARGE1, TUFM, DAG1, MRPS34, RMND1, NARS2, MECP2, PLEC, COQ8A, HTRA2, RB1, ACAT1, NDUFV2, SYNJ1, COX10, LDHAL6B, COL4A1, PDHA1, PNPLA8, TMEM126B, SERAC1, SLC7A7, GFM2, PMPCB, OGDH, SIL1, LDHC, PUS1, LIPT1, SLC16A3, PDSS2, CA5A, MRPS16, DLD, SDHA, PNPLA2, TSFM, LDHB, VPS13A, FASTKD2, SFXN4, POMGNT2, NDUFAF5, MRPS14, SLC25A4, POMGNT1, B3GALNT2, SCO2, SLC16A1, MTFMT, AGK, MT-ND6, MICOS13, ISCU, MDH2, TRMU, RARS2, DNAJC19, EMB, SPP1, FLI1, CLPB, GTPBP3, GATA1, ATAD3A, CHEK2, MT-ND5, MT-CO2, NDUFB8, MT-ND3, NDUFA13, PDHX, MVK, POLG, NDUFS4, MYC, TMEM70, RXYLT1, ATPAF2, NDUFAF2, COX4I1, MT-CO3, HS6ST2, TANGO2, PLA2G6, CHCHD10, RHAG, LYRM7, LDHAL6A, CD46, SLC25A13, LIPT2, COX8A, HPDL, POMT1, NDUFA12, INPP5K, SLC19A3, TXN2, NDUFA10, PNPO, PET117, TIMM50, NDUFS3, ECHS1, NDUFA1, COQ9, C1QBP, KCNN4, USB1, SLC4A1, DGUOK, LRPPRC, SURF1, MRPL44, TARS2, CRPPA, NDUFS1, NDUFAF1, TWNK, MRPL12, CYC1, SLC25A42, FARS2, ACAD9, MT-CO1, CFH, HSD17B10, UQCC3, NGLY1, NDUFV1, SLC5A8, PIEZO1, HIBCH, NDUFS8, COQ4, RARS1, NDUFS2, PYGL, TK2, COX6A2, PDSS1
